Paper: PMC12396410
Gene lists read by software from the paper's tables and supplementary files (Rummagene). Names were converted to human gene symbols, whatever the organism studied; row order is not kept.

Column: mmc8.xlsx-S5-Unnamed_3
Genes (531): DMRT3, UTP15, MEF2C, CERT1, MAST4, NNT, CDKN2A, ACER2, INSYN2B, SLC46A2, ERMP1, TUT7, C9orf72, ANKDD1B, DNAJC25, ERBIN, PABPN1L, RAD17, CR1, CTSZ, CBFA2T3, AQP7, SNTB2, SHISAL1, ELMO2, CLVS1, FAM151B, TMEM231, GDA, FOXD1, HOMER1, FRMD3, SPEF2, TMEM52B, YBX3, LVRN, MARVELD3, CORO2A, PEX26, C2CD5, CRYZ, TSTD2, MCTP1, KIAA1328, CHTF8, NIPSNAP3A, PLCB4, MAP3K1, OTP, EPB41L4A, S100Z, SLITRK1, LIX1, SLF1, PRR16, SDHD, TRAPPC2L, RPAP3, LPL, PRLR, SNX2, FIGNL1, ZNF821, FSD1L, KLHL42, EDN3, ARRDC3, CHMP1A, TACC2, UGCG, ALG9, MICAL3, LRP6, HEXB, DAPK1, SPINK4, PSD3, DBNDD1, SLC24A2, ZNF366, TLE1, ADAT1, CAST, MINAR2, CAAP1, SMARCA2, MVD, MCCC2, PPIC, TAT, NSUN3, DMRT2, C5orf34, SV2C, COCH, JMY, ISCA1, NKAPD1, KLF9, TCF25, CKMT2, CD180, RTTN, SHOC1, LPAR1, CDH1, NUP155, CPNE7, ADAMTS19, PMFBP1, AOPEP, CDO1, HNRNPK, CDKN2B, NIM1K, CRHBP, F2R, GRIN3A, GKAP1, HAS3, CARTPT, ENC1, PSMD7, INIP, CDC42SE2, SLC22A31, PCSK1, ATXN1L, SRFBP1, ARL14EPL, SLC9A3, CCNH, GABARAPL2, CAMK4, ZNF276, GNAS, TMEM215, CCDC112, PPIP5K2, TMEM174, PIH1D2, DHODH, PARVG, WWP2, KARS1, TNPO1, PDE8B, ALDH7A1, NPR1, DEF8, PLA2G15, PTAR1, TERF2, SPTLC1, ERICH3, TMC1, GALNS, MANSC4, FERRY3, TJP2, RLN3, ARL13B, APRT, RHOBTB3, SNCAIP, TNNI3K, NDUFAF2, DENND4C, VPS9D1, TMEM38B, C11orf52, FOXE1, WDR41, PRUNE2, PTS, IER3IP1, ATP5F1E, TENT2, HSDL2, FOCAD, TMEM161B, PLAA, SLC35H1, IST1, HEMGN, PRKD1, PTGR1, TOPORS, TDRD7, RPS6, GOLM1, AUH, RASEF, CDH22, GIN1, LINGO2, MTAP, EPG5, PIK3R1, MAN2A1, SLITRK5, COX7C, FBN2, POC5, DCP2, SMU1, PIAS2, FKTN, XPA, HAPLN1, PGGT1B, COL15A1, SH3GL2, DTD2, DHFR, HMGCS1, MIER3, RAD51AP1, ADAMTSL1, SNX30, LMNB1, BTF3, BDP1, GLRX, FOXB2, CEP78, PRDM6, MGAT5, ECPAS, GNAQ, FEM1C, CYB5B, LHX8, TXN, ATP23, RMI1, APBA1, ANKRD11, AP1G1, SLC44A1, KATNAL2, LYSMD3, SIGLEC15, ELAVL2, CFAP68, MAMDC2, CHRNB3, CDK10, MLLT3, DGKQ, FANCA, PTCH1, DOCK2, PAM, LOX, GFM2, FANCC, POLK, HSPB2, MUSK, SKOR2, FAM81B, AGTPBP1, ELP1, GRAMD2B, IL31RA, MACIR, VCAN, SLCO4C1, LOXHD1, UNC13B, FCHO2, ZSWIM6, CDT1, TBCA, TUSC1, ZNF469, PTBP3, KANK1, FDXACB1, SUSD1, CD274, PLET1, ERCC8, NFAT5, THAP1, TIGAR, RIC1, ARK2C, GTF2H2, PIP5K1B, ANKRD34B, TRPM3, HAUS1, HSD17B4, MRPS35, IKZF1, MBLAC2, FGF6, IL7R, BCO2, IFT74, ATG10, ACSF3, SMC2, SLC16A7, GRK5, RNF20, ZCCHC7, GLIS3, TUBB3, NAA35, NIP7, CD226, TMEM171, NOB1, DNAJA1, ST8SIA5, DHX38, FAM184B, SLC27A6, BCL2L14, TUBB1, RNF166, TMEM267, RNF170, IL18, PGAP4, DRC4, NCAPG, SAXO1, SPIRE2, CHIC1, ACO1, TLE4, SLC28A3, SEMA6A, SMIM15, GNG10, ETNK1, RFK, F2RL1, CEMIP2, RASGRF2, DPEP1, SNX24, IQGAP2, VPS4A, KITLG, CPLX1, FBP2, HECTD1, MEGF10, FXN, GAS1, ARHGEF28, TMED6, PAIP1, CTSV, ROR2, ADGRV1, APTX, ATE1, PDE4D, NCBP1, MARVELD2, WDR70, HAUS6, FBP1, COMMD10, CNTLN, SLC38A9, JAK2, DDC, ISOC1, TEK, B4GALT1, PCSK5, AP3S1, CELF4, ELL2, ZFAND5, CDX4, MOB3B, HDHD2, TYW3, ZFPM1, DDX27, PAX5, EFNA5, C5orf63, FAM174A, ZFYVE16, KIAA1958, FGF23, SSBP2, ZNF608, UTP4, TBC1D2, LRRC14B, ANKRD55, AP3B1, PRELID3B, ARB2A, DMXL1, TANGO6, ABHD17B, POLR3G, ETV6, AK6, GRID2, GCNT1, ZCCHC9, SETD9, TPGS2, NSMCE4A, MCC, MRPS27, CDH3, SKIC3, TNFAIP8, SMC5, MAP1B, PHAX, FAR2, FPGT, DMRT1, RASA1, TEX12, FAM169A, MC1R, HEATR5A, HOOK3, UBQLN1, CTXN3, CETN3, PSAT1, MRPL50, PLK2, SNRPN, ANKRA2, STYK1, CHST6, NUDT12, SYCE3, ALDOB, GNE, KCNQ1, NQO1, PDCD1LG2, TMOD1, LRRC19, RPS23, ZNF462, ATP8B4, KLF4, ACOT12, PIK3C3, ZNF831, PLPPR1, ATG12, ERAP1, TAL2, FER, CHST4, DDX4, NTRK2, TERF2IP, KCNN2, NR2F1, C9orf85, TRABD2A, LNPEP, NELFCD, CTU2, GNA14, PRRC1, DOCK8, CHSY3, KIAA0825, SPATA2L, RGS10, CDH15, DLAT, CRYAB, BNC2, VLDLR, DIXDC1, APC, EDIL3, SRP19, PALM2AKAP2, PLIN2, AP4S1, PHLPP2, ABCA1, TMEM163, CMYA5, STRN3, GABARAPL1, LCORL, RFX3, REEP5, PRMT7, SREK1, STX19, ENTREP1, NREP, QNG1, TRIM36, IL6ST, RIOK2, CIDEC, MRPS30, PIEZO1, MSH3, ZFHX3, NSA2, PTPRD, SMPD3, DTWD2, SLC44A5, PSTPIP2, STARD4, TMED7, KIF27, CPLANE1, SLC12A2, NOVA1, TIAL1, RAB3C

Column: mmc8.xlsx-S5-Unnamed_7
Genes (738): TAFA5, VPS13A, PRMT7, SYCE3, STBD1, COL25A1, SCFD1, EIF4EBP3, DPAGT1, SPIRE2, PCDH18, DCP2, VPS25, TACSTD2, CNP, PPEF2, SLC28A3, CFAP210, KIF27, NQO1, TNNC2, TAFA2, VASH1, NME5, PLTP, SMTNL2, FKBP9, AGA, NRP1, KIFC2, SLC16A7, UHRF2, SLITRK5, GUCY1A1, NUP54, RAB3GAP1, CDIN1, RIMBP3C, SLC38A4, ENTREP1, IRAK4, PCDH9, EFR3A, TMEM117, DPYSL3, CPNE7, CLASP1, SV2C, ATP6V0D1, UFSP2, HEATR5A, RETREG3, ADGRG5, SYT10, ZC3H18, CCDC91, STAG2, PTPRO, SPOCK1, SLC4A8, NDRG4, AOC3, CD226, PLEKHG4, STARD3NL, MEIS2, SKIL, CBFA2T3, RAMP2, NCAPD2, RAD54B, RPL27, ANGPT1, EPS8, CCDC102A, RPAP3, APBA1, FLRT2, NIP7, HAS3, IDNK, SASH1, UTP15, DNTTIP1, GABRP, NKAIN3, ZNF469, FSBP, RPL34, CPLX1, REEP5, PLCE1, CFAP418, HSPB2, SCNN1A, UBE2E2, PDE1C, SMYD2, FAM149A, AARSD1, DKK4, RAB3B, C5AR1, ETS2, PTAR1, CDR2, AKAP1, DEF8, HPGDS, SLC9A5, ZNF385D, C8orf88, ATP5F1E, LRP2, KLHL42, STON2, ITGA1, ZNF831, CDO1, IL2RG, DUSP16, GNAS, HSD11B2, ENKD1, LRIG3, WSCD1, ANKHD1, SLC7A13, SLC4A4, DPP10, BRINP3, STRN3, PRELID3B, HSD17B4, SMARCA2, BBS9, SLK, SUGCT, NTNG1, GLI2, ZSWIM1, FBXO39, DCK, TNFAIP8, CRISP2, TXNDC12, DLAT, TFCP2L1, CCNE2, ANKRD11, MRPS23, BORCS5, RPS3A, HERPUD1, NAB1, CXCL14, TNPO1, KIDINS220, UBE2R2, SCARB2, LINGO2, SCEL, RMI1, DCAF12L2, ESRP1, RBM46, XKR4, FAIM2, EDNRB, GSTO2, PHAX, MPP2, IFI35, KDM4C, NR0B1, PPIP5K2, FOXE1, CHSY3, HIBADH, COPS4, CEP192, SIK2, CTNNBL1, IFNW1, KRT80, ZNF319, WNK4, NOVA1, VAT1, SOX5, CNGB1, CARMIL3, GEM, GUCY2C, ATP9B, DRC7, DBX2, TMOD1, ADAMTS20, ANO6, VAMP1, MCC, BBOX1, JAKMIP2, PRMT3, CDH20, SHTN1, WNT8A, TXNDC17, PHLDB2, GNA14, BBS5, EEF2K, NAAA, KRT5, MED12, MRPS35, RP1, CADM2, SIK1, TSNARE1, STMND1, MC1R, GFPT2, PTGES3L, ASXL3, NEMP2, RFK, INHBA, GRPR, JCHAIN, KCNMA1, RAB19, SPTBN5, SLC7A6OS, POLR2C, CBLB, TMEM178B, NELFCD, CASP8AP2, VCPIP1, SUSD1, HECTD1, NAGLU, EPHA6, FANCA, FGFBP3, DAB1, SLC49A4, TJP2, RNF212B, ADHFE1, NR2F1, TSHZ2, XRCC4, MRPL51, CFAP97, LYRM7, ACSF3, EPC1, KLHL23, SLC5A12, FOXP2, FOXD1, ID2, SLC35H1, CDH22, SFRP4, ANGEL1, TBC1D12, DLG3, CDH17, SLC7A3, TMEM171, THSD7B, HNRNPK, GJA10, ALG9, GRID2, MDN1, PLBD1, UTP3, ENO4, POU1F1, WWP2, UTP4, MVD, NFAT5, FXN, KRT7, ERI1, ARHGAP24, VPS11, PSMC3IP, MUSK, IFT56, PHOSPHO2, FAM13B, MFSD6, GBE1, ROR2, NCAM2, LRP2BP, ZFHX3, TENM3, LIN54, INTS8, DNM1L, CDC42SE2, GIPR, GRIN2B, XAF1, LPAR1, PRKCI, COL23A1, SLC25A48, RBM24, KRT6A, ZNF366, DDX27, PTPN14, TMEM52B, UTRN, NOB1, CFAP58, JPH1, UMOD, HMBS, SDHD, FDXACB1, DGKI, KCTD19, SEC62, SFR1, CDH12, TAGLN3, ORC1, GDPD2, PI15, CETP, TMEM252, EAF2, HNRNPAB, CCDC178, FER, SORCS3, ANKRA2, DHRS4, LCORL, PARVG, RALYL, FGD4, PRMT9, PRR16, SLC15A2, PTBP3, UBQLN1, UBAP2, NUDT12, PNPLA3, HADH, AP3S1, ZFYVE9, SNX12, TP53INP1, PPIG, SPRED1, YBX3, CNTD1, SEC24B, RASGEF1C, DSEL, FRK, PLPPR4, RTTN, EDNRA, SNX21, FRMD3, LVRN, BCDIN3D, IL9, FAM135B, BTF3L4, PLEKHH3, NEURL2, PELO, SMPD3, ZC3H4, EZH1, VPS9D1, MAP1B, RND2, CUEDC1, BASP1, PKP2, POC5, ZRANB3, AP4S1, PARVB, CDH15, NUBPL, IRX2, MBOAT2, TDRD7, CIBAR1, VEZF1, DPY19L4, RBM12B, NR3C2, COQ9, CIAPIN1, CYP4V2, NCBP1, TMPRSS7, IL1RAPL1, TRAPPC2L, LRRTM1, SLC6A5, KATNB1, FGGY, PIGU, POLK, ANO3, SUMF1, ANO5, SLC7A6, HHLA1, ZFP64, LRAT, BRSK1, ARID2, PABPN1L, NT5C3A, C2CD5, MYBL1, DOK6, SRP19, CDH3, NAV2, FCHO2, DENND2A, NELL1, CIDEC, PHYKPL, HMGA2, ITGB1, OC90, USP15, SSB, PITPNM3, IFFO1, TBCK, GLI3, ADGRV1, SLC7A14, MLH1, LRFN3, KTI12, BTF3, KCNIP1, KLF6, ANKH, ACOT8, KRT75, CRYAB, GAPDH, CDH1, STYK1, ADGRG3, PARD6A, QNG1, ZNF276, LSAMP, PNLIPRP3, TGFBR3, ARHGAP5, DIXDC1, SAMM50, ZFAT, FOXO4, TAPBPL, CTSZ, ROBO1, ATP2B2, TCF25, DOCK10, H2AX, MACIR, LEF1, KCNQ3, MLX, YARS2, TUBB3, SLC37A3, UBE2U, VTI1A, CHD6, PRKG1, DBNDD1, PSME3, EMP1, TACR3, CLK4, VPS4A, TMSB4Y, ICOSLG, IL18, BECN1, TWF1, DUSP4, BICD1, NBR1, MYSM1, RRS1, KIAA0753, MAP3K19, NOC3L, ATRNL1, EOLA2, FBXO46, EDIL3, MEF2C, HSD17B1, LRBA, GIMD1, TRIM71, CNOT10, ELMO2, C2CD2L, PKD2L2, DOK4, STK32A, KCNJ8, GINS3, MACROH2A1, DHX34, YIF1B, PLEKHF2, TNKS, RAG2, GFOD2, TMEM67, WFDC2, SNX25, PNLIPRP1, LRRC4C, TEKT1, RBL1, TSTD2, TLE1, MANSC4, PLPPR5, MAP9, RYR2, TEX11, METTL5, ARHGEF28, ZSWIM3, PTHLH, ATG12, NKAPD1, TANGO6, R3HDM1, G6PC1, RPL13, SPINT4, MAD1L1, TTPA, LRRC31, TENT5A, KLKB1, TMED6, NEUROG1, RUNDC1, BRCA1, NETO1, SH3D19, CCR10, PPP2R2B, HSPBAP1, CFAP43, GDAP1, PIP4P2, TLDC2, SOCS6, MED31, TUBG1, CFAP68, TMEM184C, RUFY3, PHC3, ARHGAP10, PLA2G15, TOX, SPAG17, CERT1, DPEP1, FASTKD1, COCH, NF1, ANKDD1B, ZFPM1, TMEM174, HAPLN1, SLC4A10, HINT2, SLC22A31, WFDC8, MSI2, CHMP1A, PRUNE2, CYP7B1, PMFBP1, MFHAS1, SAMD7, BRDT, SLC26A7, HCN1, SRA1, GALNS, OSTC, RASGEF1B, KLHL41, IQGAP2, SLC13A5, ERG, CCDC9, SLAIN1, MOSMO, ABHD10, SEL1L, SULT4A1, CBLN2, SPATA2L, AQP2, APBB3, EDN3, CHTF8, COA3, PUS7L, FOXG1, SAMHD1, COL17A1, RUNX1T1, ZNF608, PALM2AKAP2, CTNNA2, SPTLC1, MAPK9, SHROOM3, BMP3, PGM5, IL17C, RBMS3, CTSA, ITPRIP, CYB5B, PIH1D2, GPR160, NEIL3, UBR3, SPG7, GKAP1, SDR42E2, KDM7A, MYCBP2, CMAS, QPCTL, TUBB1, ARRDC5, GRSF1, POLR3E, FIBIN, TBR1, NOL6, ADGRG1, OMA1, NECAB1, DRC4, METTL3, SDAD1, PRKD1, DGKQ, VWA3A, VSTM2A, AQP5, VCAN, CC2D1A, CHMP2B, SNTB2, DPH6, BHLHE22, CYBA, FHOD1, TTC29, PDE3A, CDH19, NELL2, TERF2, ITPR1, FOXB2, NDUFAF6, PIMREG, ATP23, RANBP17, EPDR1, GLDC, OTUD6A, TLE4, CNTNAP1, ATXN1, PCSK5, LDLRAD4, PARD3, SNRPN, CDK10, IDS, GABARAPL1, SYT16, KHDRBS3, AIMP1, C11orf52, CLDN11, ST8SIA1, NPY2R, ABCC9, KRT3, PIP5K1B, TMEM185B, HSPA12A, XPA, TRPC7, FBXL17, AMIGO2, CXorf65, MOB1B, PSMD14, GGH

Column: mmc8.xlsx-S5-Unnamed_11
Genes (289): LYSMD3, CHST6, PABPN1L, MAP3K7CL, FXN, PEX11B, MAN2A1, ARID5A, KARS1, GADD45G, FOXD1, ZC3H4, MFHAS1, NIP7, ATRNL1, PGM5, NFAT5, KCNH1, RD3, MPP2, LINGO2, PEDS1, KCNIP1, ABCC9, SPIRE2, PPP2R2A, TAFA2, EPHA6, ATP5F1D, H2AZ2, NOB1, RCOR3, FAM151B, FUS, CRISP2, PCOLCE2, ZNG1A, MRPS30, TMEM231, APBB2, SV2C, RBMS3, CLCF1, PGGT1B, GALNS, KAT8, TUBB3, KANSL3, ST8SIA1, IL17RA, ZFPM1, EFHB, CMAS, ADCK5, CCDC112, CACNA1C, CBFA2T3, NSUN7, SPATA2L, SHISA5, NQO1, YIF1B, HOOK1, MARVELD3, DPP9, TRAPPC2L, ROR2, POLD4, STAMBP, PHLPP2, MEF2C, FBXL17, RBM3, PRKD1, CETN3, SYK, HABP4, POLR3G, CBARP, CHMP1A, ADGRG6, RPS6KB2, VPS9D1, TMEM121B, ATF3, NRXN3, RAD9A, DKK2, STRAP, RORC, SLC22A31, HIVEP3, ZNF276, MIDN, LOX, GABARAPL2, SLC27A6, AMIGO2, DEF8, TET3, ETS2, TNKS, YTHDC2, CNTNAP2, SGF29, SLITRK5, AK6, LCORL, ENTREP1, DRC4, VPS28, DBNDD1, LSAMP, MBLAC2, ATRIP, DHX34, SLC35D2, STK11, EOLA2, RAD17, GABRP, CCDC171, CHSY3, PACC1, FAM174C, RIPOR3, IDS, NTN3, POLR3GL, PIP5K1B, PRDX3, SC5D, PCSK5, ATG4C, NCAPH, ANKRD11, ADAMTS19, TERF2IP, PALM2AKAP2, TACR1, CORO1B, RTTN, TMEM161B, ADAT1, KDM2A, CEBPB, EIF2B3, ZNF367, TAT, EFNA2, TRIM36, GDA, DLK1, SSH3, RPL13, ZFHX3, PLA2G15, EPS8, PIAS3, LRFN3, SPG7, PAX5, HYAL3, DPEP1, NFIL3, SEMA3B, ZFAND5, TCF4, MYDGF, CYB5B, PTCH2, HDHD5, ACSF3, BATF3, ACTG2, SRFBP1, FER, CDH15, GMCL1, CIDEC, TMED6, SFXN4, ZNF469, SMPD3, ARHGEF28, RANBP17, FRMD3, TMEM185B, NBR1, UBE2V1, S100A10, MC1R, TPPP2, TANGO6, CARNS1, PLS1, KCNIP3, TIPE1, TMC1, APRT, ARL14EPL, ADCY2, ANKRD13D, CPNE7, GRK5, RHOD, DCAF11, MTAP, OASL, THEM4, EBF2, BACH1, C5AR1, PSMD7, SEC24B, CDH1, TACR3, EDN2, RAB5A, COMMD10, PRR16, CDH3, BNIP3L, LVRN, BTF3, SNTB2, UTP4, TECTA, RASA1, PCK2, ZFYVE16, PRRG1, SEMA4D, LSMEM2, GRK2, FANCA, RPAP3, ADGRV1, PPP1CA, TRAF5, STRN3, MUSK, ANGPTL5, WWP2, CHTF8, TJP2, CHST4, VPS4A, SREK1, SORL1, DIRAS2, BTBD19, CDKN2A, DCAF12L2, HAS3, ERCC6L2, PSME1, RBM8A, NRG1, CCDC9, HECTD1, ANKRA2, SOCS6, HSD17B3, SMARCA2, TRPC1, AP4S1, SLIT2, TCF25, GABRB2, PFDN2, DERA, ZNF608, HSD17B4, FCHO2, CDKN2B, ERBIN, CDK10, IKZF1, MSH4, MVP, FGGY, POLR3C, TERF2, UTP15, MAGI1, DGUOK, UBAP2, TBCEL

Column: mmc8.xlsx-S5-Unnamed_15; mmc8.xlsx-S5-Unnamed_16
Genes (50): CYB5B, ANKRA2, ARHGEF28, LCORL, SLITRK5, SPATA2L, WWP2, HAS3, NIP7, VPS4A, DRC4, TMED6, NOB1, FXN, TANGO6, TJP2, PLA2G15, NFAT5, BTF3, ZFHX3, ENTREP1, DEF8, CDH1, FANCA, SPIRE2, SMARCA2, PALM2AKAP2, TCF25, SNTB2, VPS9D1, HECTD1, CHMP1A, NQO1, ZNF276, AP4S1, CDH3, DPEP1, TUBB3, CHTF8, MEF2C, UTP4, SMPD3, STRN3, CDK10, DBNDD1, FOXD1, RPAP3, UTP15, MC1R, TERF2

Column: mmc8.xlsx-S7-Unnamed_3
Genes (287): AAMDC, APC, PCSK1, CPLX1, WDR41, ARHGEF28, SSBP2, VRK3, TMEM38B, TRMT9B, GDA, ANXA10, CRACD, BTF3, SPOCK3, GLRX, TAL2, TENM4, AOPEP, TMEM174, SRFBP1, SPTLC1, DENND4C, SNX2, NAALAD2, FRMD3, UBE2R2, THRSP, KIAA1958, FAM169A, EFNA5, AP3S1, PRCP, VEZT, CTSC, ARB2A, SPAG17, PIAS2, ENC1, FAM174A, AK6, ZFAND5, ACER3, LOX, KATNAL2, RAB38, LMNB1, ZNF366, CDX4, TRPM3, RUSC2, LPAR1, DMRT1, NSA2, DLG2, AGTPBP1, USP44, YAF2, COL5A2, BCL2L14, ALG8, S100Z, PCGF3, PCF11, PAX5, TBX15, NTN4, MCCC2, NAA35, FAR2, GTF2H2, AQP11, PLIN2, SHOC1, ABHD17B, SNX30, ECPAS, MINAR2, MCTP1, CLNS1A, CAPN5, ANKRD34B, TEDC2, ISCA1, THSD4, ZNF608, KCNN2, ZCCHC9, CDO1, WDR3, TEK, USP6NL, GOLM1, C9orf72, MCC, INIP, PLPPR5, CNTN1, PRICKLE1, USP35, PAICS, DDIAS, F2RL1, GXYLT1, MYO1E, PRRC1, CHSY3, SLCO4C1, MSH3, ARK2C, ACOT12, HSDL2, LPL, RASEF, INHBA, CHD1, IQGAP2, OMP, LVRN, MOB3B, CCDC91, WDR70, LCORL, RGMB, SRP19, CHIC1, SUSD1, GFM2, SHB, CAST, MACIR, CKMT2, PSD3, DAPK1, ATG12, FSD1L, PARP8, SLC12A2, CHORDC1, CAMK4, CRHBP, GAB2, KANK1, NTRK2, MPHOSPH10, HDHD2, PPIP5K2, NDUFC2, ZNF462, TMC1, DCP2, ROR2, NIPSNAP3A, ACER2, RPS6, TNPO1, SNX7, PPHLN1, FAM219A, UTP15, TMEM171, ETV6, CRAMP1, FBXL17, INTS4, PTGR1, PAM, NREP, HAUS6, SLC44A1, TBCA, ATP8B4, SLC24A2, MAN2A1, CR1, LOXHD1, FZD4, UGCG, PTBP3, SPMIP6, NARS2, SV2C, KCTD14, GRM5, FBP2, CTSV, FAM151B, FAT3, FBN2, ABCA1, DNAJC25, KCTD21, AASDH, PROSER2, MAST4, ECHDC3, TMED7, MYO7A, ANKRD42, DHFR, CTXN3, PAK1, FBP1, PALM2AKAP2, BDP1, REEP5, ADAMTS19, FOXD1, UPF2, CCNF, ZFYVE16, ZCCHC7, OTP, ANKRA2, NUDT12, MAP1B, RAD17, CCDC90B, ERAP1, STARD4, C5orf63, MARVELD2, RSF1, PTPRD, MEGF10, PTHLH, TMEM135, SMC2, FCHO2, FKTN, WDR75, ADAMTSL1, GDPD4, PDE8B, DNAI1, SAXO1, EPG5, HEXB, RHOBTB3, CHRNA7, RAD23B, ST8SIA5, KIAA0825, CELF4, DMRT2, GRIK2, PPIC, TUT7, ZCRB1, GIN1, NOL6, SLF1, CD180, AGGF1, PHAX, LRP6, F2R, GAS1, MRPS27, NOX4, FOLH1, LONRF1, GNG10, RASGRF2, CARTPT, RAB30, SLC46A2, IER3IP1, TXN, TMEM204, NPR1, SNCAIP, ELL2, C9orf85, DMRT3, AUH, IFT140, ELAVL2, PSTPIP2, KLF4, HAUS1, METAP2, SKOR2, SNX24, PPAT, ST8SIA4, TYR

Column: mmc8.xlsx-S7-Unnamed_7
Genes (558): PAIP1, CHRNA6, SV2C, SWT1, CH25H, THAP12, CHAC1, SEC13, GRIP2, C10orf71, APBA2, SKIC3, ARHGAP22, PANK1, CHST6, LRRC20, GAB2, LVRN, CCDC66, BRD4, ACP5, SLC49A3, ZC3H11D, RGMB, ANXA10, GCDH, PDC, SLC28A3, ADAT1, WNT11, ERC2, ZNF608, DEUP1, RHO, HESX1, SYN3, AKT3, CDK11B, DGKQ, PRRC1, ANGPTL3, ST8SIA4, SGPL1, TUT7, IL31RA, WNK1, STX18, COQ5, TPR, FSD1L, PDGFA, KCTD21, ENHO, RBP4, GDPD4, COL11A1, TENM4, MRPS30, NNT, INPP5A, CTXN3, ANKRD31, ARL5B, ITGA4, DENND4C, PINLYP, ARL14EPL, ADAMTSL1, FAM174A, CRMP1, TRMT1L, LMNB1, SNX24, AMY1A, ADAMTS14, DNAI1, TMEM273, ERC1, VHL, HNF1B, SLC26A1, SEMA3D, BCLAF1, THUMPD3, NSUN6, CPB1, PDE7B, CLNS1A, RAB30, TJP1, RNF170, CHIC1, TMEM38B, LRATD1, FAM219A, TOR4A, DOCK5, ATP13A1, ALG12, CUEDC1, DOCK3, ARSK, CPA6, NTRK2, PAM, OLFM2, UPF2, SPOCK2, RASSF6, PGLS, PHAX, FAS, CETN3, TMEM135, CHD1, SLC27A1, RUNDC3A, TSKU, PNPLA7, NRXN3, ELL2, DLL4, ZAR1, PLA2G4A, LPAR1, RERG, RPP25L, ARL4A, MYO1E, COX6A1, SIRT4, CDCA2, DMRT3, ZFHX3, GABARAPL2, SNCAIP, IL6ST, KITLG, MTFR2, CLTA, RALGPS2, RDH8, PPA2, LINGO2, CSPP1, RHOBTB3, MELTF, MEIOSIN, CHORDC1, DOCK7, SDCCAG8, TRAPPC11, SPOCK3, AQP11, CCDC171, WDFY4, FOLH1, GRIK2, NADK, DDX52, C5orf63, CARTPT, GTF2H2, SLC25A39, PDE6B, EIPR1, AASDH, MBLAC2, PMAIP1, RNPC3, TRMT9B, ENTREP2, ACTA2, DYNLL1, STOX2, KCNN2, FBXL12, ISCA1, GUCY2D, GNB1, HMCN1, CEP290, ADGRA3, FRYL, CTSC, SPEF2, AFP, PRCP, LIPA, ARAP2, TMEM161B, MTNR1B, H1-8, DTHD1, UGCG, EBF2, EYS, AQP7, CALR, RAD52, MEOX2, BKGD, SLF1, SSBP2, EVC, EFHC2, ANKRD17, POLR3G, SLC10A4, PPP4R3B, GHRL, PPIC, MTIF2, NR4A3, ELAVL2, NCBP2AS2, DDX4, TCTN3, MAP7, KANSL1, ELOF1, SUSD1, DMRT2, FAM81B, GATC, ASCC1, PCSK1, PSIP1, KANK4, FAT3, EMSY, ATP9A, NSMF, PSD3, IL17RD, CACNB2, OLFM3, PAICS, NXNL1, ING2, MAPK8, CCDC88A, MPDZ, SLCO4C1, SLC4A1, TRABD2A, GFPT1, WDR7, S1PR1, CD2AP, SLC6A6, FGF14, ADAMTS19, DLC1, SUZ12, HEPHL1, GLRX, SLC36A4, HNF4G, GRAMD2B, UTP6, ZCRB1, RPGRIP1L, BCHE, PTPRD, ABCA1, GRM5, TPRN, MED17, FZD4, PRICKLE1, SBK3, INTS12, MCCC2, NANS, VSTM4, CHST4, USP1, ATP5ME, TNFRSF21, PCF11, ZNF518A, TERF2IP, CFAP36, SLITRK6, MINAR2, NAA35, PRKAR1B, AP1G1, PATJ, MYO7A, CAPN5, MVB12A, KCNIP4, MCTP1, NAALAD2, EMC7, NDRG1, TMTC3, SYNRG, STAMBPL1, TBC1D5, NFIX, SLC16A12, KIAA1328, GADD45GIP1, RAD23A, PPAT, NARS2, CERKL, TIMP3, PLCL2, RNF38, NDUFC2, DRGX, SIGMAR1, SRFBP1, HEATR6, MRPS23, RPL32, TAT, ANGPTL1, AGTPBP1, GXYLT1, PRG4, TMEM267, CAND2, NUDT5, RAB38, DSN1, CAMK1D, SMCO4, PPHLN1, TPGS2, GDNF, ARHGEF38, TMEM231, DPP6, AGTR1, COPRS, SYNGAP1, GALT, CCDC90B, DMRT1, AGMO, DDIAS, SAXO1, DLG2, THAP1, PCDH17, MGAT5, GBA3, KIAA0825, VEZF1, HAUS6, TENM3, EPHA7, FAM81A, TEC, PIGZ, MARVELD3, IVNS1ABP, TYR, ACAA2, IRAK2, FSTL4, AP3S1, GSTCD, PLXND1, LOX, EVC2, ANKRD42, NPR1, GOLM1, GMIP, LYSMD3, EIF3G, NKX6-2, PPA1, RASEF, CPLX4, SH2D6, AKTIP, CHRNB3, NALF1, KIAA1217, TAL2, BDNF, MSI1, LRRC18, LRRC32, CNTNAP2, CERT1, CDX4, SSNA1, DDR1, ARHGEF3, LIX1, LMAN1L, RPS27A, CCBE1, PIWIL1, PDZD2, SRGAP3, GABRA4, SLIT2, PLIN2, TYSND1, RLIG1, LIG1, DNMT1, PCGF3, CHRNA7, RIOK2, LARGE1, DHTKD1, TMC2, EIF4EBP2, CRELD2, PAK1, TUSC3, SGCZ, PHLPP2, MED18, SEC61A2, MOCS1, DIO2, TBX15, INTS4, NFATC2, RFESD, ARB2A, LNPEP, TAF1D, FKTN, UNC13C, POLK, ACER3, UVRAG, NKAIN2, DDX60, TDRD7, TRAPPC12, ANAPC2, SNX2, MALRD1, USP35, HMGCR, TSPAN4, PXN, PALD1, CPLX1, SLAIN2, CEP295, RSF1, PALLD, PIGG, OMP, DYNLL2, WDR72, SNRPD2, YAF2, S1PR2, VSTM2A, IDUA, THRSP, LONRF1, ALG8, ALCAM, PCBD1, NPNT, MARVELD2, KIF18A, ZNF462, LIMCH1, MPHOSPH10, SYCE2, CHCHD5, KCTD9, CHRM5, TMOD1, SLITRK1, PRLR, SAR1A, CRACD, GNE, NCBP2, COX18, CDKAL1, SHB, INO80, GABRA2, ALB, PTPRO, CDC123, CCN4, AKAP6, TXNL1, EXD1, ADGRV1, TRIAP1, CDKN2AIP, C5orf34, TMED7, MEGF10, CHSY3, RWDD4, NCKAP5, TMEM175, COMMD10, FAM181B, KARS1, NIPSNAP3A, RIMBP2, PTGS2, THSD4, TRIM14, GAK, RASSF9, SRSF1, SLC35E2B, AAMDC, TSNARE1, BNC2, ARID3C, ALDH18A1, KATNBL1, COMMD8, ANTXR1, DCTN3, FRMPD2, FARSA, CBLB, PRSS23, MBD4, NPFFR1, PIN1, CCNJ, ZNF628, BDP1, MAPT, CHP1, IFT122, GNRH1, KLF4, UBL5, KCTD14, ATP10D, ANKRD55, MMP23B, NOX4, KIF20B, ARFGEF1, IFIT5, CNTN5, ME3, VSTM5, PLA2G1B

Column: mmc8.xlsx-S7-Unnamed_11
Genes (105): PBX4, HMGCR, AGTPBP1, KEL, ZNF646, UBQLN1, IFNLR1, UTP4, SPICE1, NIPAL3, KCNN2, GRM5, KIF27, ATP13A1, RBM8A, NARS2, SPTLC1, FAT3, GAB2, TCF12, FRMD3, ABCA1, PEX11B, CTC1, NIP7, BCKDK, AAMDC, ROR2, SNTB2, MRPS30, ULK4, NAA35, FUS, DSN1, ARHGAP42, NIPSNAP3A, DAPK1, SV2C, TRAF5, KCNH1, MED18, LRRC2, IQGAP2, RD3, TRABD2A, TRIM45, TRAK1, CTSC, NFAT5, MVB12A, DCAF15, BOP1, FIG4, TMED6, PGR, CERT1, POLQ, TAS2R40, METTL16, VTCN1, RSF1, NANOS3, RCOR3, VKORC1, SCX, TANGO6, ANKRD31, NRG1, KAT8, INHBA, CLNS1A, SPOCK3, AK9, DLG2, GKAP1, GOLM1, RCAN3, INTS4, ZNF608, TRPC7, LPAR2, TYR, RAB38, CYB5B, YJU2B, PDE8B, PIAS3, POLR3GL, POLR3C, ZFHX3, MRI1, CHTF8, ETNK1, IDNK, FAM174A, TNFRSF1A, AGGF1, VPS4A, HAS3, CRHBP, ZBTB24, TENM4, TSNARE1, PPIL6, TERF2

Column: mmc8.xlsx-S7-Unnamed_15; mmc8.xlsx-S7-Unnamed_16
Genes (17): CTSC, TENM4, RSF1, CLNS1A, AGTPBP1, INTS4, GRM5, KCNN2, NAA35, RAB38, NARS2, TYR, GOLM1, ZNF608, GAB2, AAMDC, FAM174A

Column: mmc8.xlsx-S8-Unnamed_3
Genes (223): FER, TUT7, FBP2, WDR36, TMEM174, ARHGEF28, MAN2A1, FAM169A, NEDD4, GOLM1, HSDL2, CD180, TMEM38B, SLC46A2, CTSV, F2RL2, SLC44A1, AQP3, LCORL, PALM2AKAP2, SFMBT1, AUH, FANCC, ELL2, ZNG1A, PSIP1, HINT2, RNF212B, PLAA, NTRK2, TMEM171, TMEM252, SLC12A2, RCL1, PRRC1, MUSTN1, NEK4, AK3, GTF2H2, ACER2, DHX29, FBP1, HAUS1, KIAA1328, RASEF, SNCAIP, CARMIL3, MOB3B, DNAJC25, FAM151B, RIT2, F2R, PHF24, M6PR, ANKRD34B, BTF3, TMED7, UTP15, ZNF366, FOXB2, GNG10, MLLT3, RASGRF2, PDE8B, PTCD2, IFT74, DNAJB5, RFX7, PHC1, EFNA5, GFM2, DMRT3, NIPSNAP3A, INIP, DAPK1, KIAA1958, TEX9, PCSK1, DSEL, ZNF462, CCDC171, MTREX, SNX30, RPS6, PSTPIP2, FBXL17, CDO1, ETV6, MPDZ, PIAS2, HAUS6, TTC39B, PINLYP, UGCG, PRUNE2, SLC24A2, CDC20B, FBN2, SMC2, PTGR1, JAK2, LOXHD1, DMRT2, SETBP1, F2RL1, CRHBP, SAXO1, PAM, ABHD17B, CPLX1, LMNB1, AQP7, NAA35, BNC2, TMC1, LRRC19, MAST4, ABCA1, ECPAS, VPS13A, STARD4, SNX2, FSD1L, ZDHHC21, S100Z, KLF4, MSH3, ELAVL2, CAMK4, MACIR, MCCC2, TXN, GDA, RAD17, SV2C, MCIDAS, PCSK5, NREP, MEGF10, CDC42SE2, NFIB, TPGS2, DMRT1, IQGAP2, MRPS27, PGM5, BDP1, CELF4, PJA2, CCNO, BCL2L14, SLC14A2, ISCA1, SHOC1, PPIC, SYK, FOXD1, KCNN2, FKTN, ITIH3, CHSY3, LRP6, CER1, SNX24, TAL2, TBCA, HEXB, CAAP1, ZNF608, WDR41, CTXN3, ZFYVE16, LYRM7, EPG5, ADAMTSL1, CDC37L1, C9orf85, GZMA, AGTPBP1, FCHO2, LPL, SYT4, TPPP2, TNPO1, CR1, KDM4C, TRPM3, PTPRD, PLIN2, PTCH1, OTP, HDHD2, FREM1, MARVELD2, DENND4C, DHRS4, ST8SIA5, SUSD1, A2M, NSA2, PTBP3, CARTPT, C5orf63, PSD3, MAP1B, KANK1, GIN1, AOPEP, ZFAND5, ARK2C, DHFR, PPIP5K2, ANKRA2, GAS1, VCP, KATNAL2, AK6, GPX8, ISL1, FANCG, SLC25A46, DOCK8, TEK

Column: mmc8.xlsx-S8-Unnamed_7
Genes (357): OSTF1, TULP1, HBP1, SLC26A4, SMPD2, INO80C, TCF12, MCIDAS, PDE4D, PRMT3, ATOH7, SLC38A8, NAPG, VAMP3, NREP, ADNP2, AK3, PER3, DIP2A, TST, SPTBN2, BCAP29, ENTREP2, SEMA4D, EFNA5, CLSTN1, NXNL2, ARAP2, CDC14B, NDUFAF2, GALNT1, FLT3, UTS2, CGNL1, MYZAP, STK32B, SLX9, NMNAT1, MYPN, CKS2, SYT4, NECAB2, SHOC1, CCDC71L, PBX3, COL18A1, C21orf58, SLC4A1AP, SETBP1, MTREX, CCDC169, GIN1, MPHOSPH10, KCNA6, MCC, FGF23, S1PR3, NMRK1, GALNTL6, MIPOL1, PDCD1LG2, CDK14, SLC45A1, NOB1, SLC19A1, SNX27, SREK1, MLLT3, HAAO, GZMA, MYCT1, TMEM94, NFAT5, DPYD, RLN3, PPIP5K2, RBBP8, ADGRB3, LSS, CFC1, HCN1, CD180, OXCT1, FER, CTNND2, PARK7, COL6A1, SHC3, ITGA2, TSSK6, CELF3, MVB12B, ERCC8, TRPM1, RAD51AP1, RIC1, ATR, ROBO2, TMC1, MAPK14, PCDH11X, ARL15, LRRC2, PCNT, APP, MAN2A1, ISOC1, AUH, MAP2, TSNARE1, ADAMTSL1, CNTN5, LLGL2, FAM184B, NALF1, MCM3AP, CTNNBIP1, PCBP3, RIT2, DUS4L, LHFPL5, TIGAR, GTF2A2, TET1, KIF1B, VIP, ITGA1, GLS2, NIT1, DIRAS2, COL6A2, CARNMT1, PARP8, PTBP2, CBLL1, CAMTA1, PLS1, RBP7, PIK3CG, YBEY, GGA3, XRN1, CCNO, MPST, LZIC, OPLAH, CCNA1, SLC35D2, PTCH1, DAPK1, DNAJC25, DDX28, NRXN3, ZFHX3, DEDD, RUFY2, FST, RIPK3, MIF4GD, PRKAR2B, UBE4B, SLC26A8, NCF4, ADCYAP1, RIIAD1, MBTPS1, TMPRSS6, TEAD3, SUPT7L, SLC25A46, SPIN1, DLK1, TFPI2, NABP1, VRK2, GNG11, UTRN, ERMP1, GPR22, DPEP2, MTMR10, CACNA2D1, NAV2, SLC25A16, TGFBR1, DNA2, NLGN4Y, MAPK13, GZMK, CLPS, PAN3, GRB2, FTCD, MCHR1, ARL8A, UNC80, PSMD7, CDC37L1, MOG, CALCR, CCND2, ERCC6L2, BNIP2, PIP4K2C, SLC25A21, AOPEP, KIF6, HSD17B3, RCL1, NQO1, IL2RB, GJA1, CSMD1, OTUD7A, NDUFS4, DENND4C, MAST4, ROR2, PRXL2C, GPR37L1, MICAL1, CSF2RB, ANK2, OSGIN1, MAT2A, GDA, SPART, STAT1, RPS6, TSEN54, CYTL1, IFT27, CIMIP4, ZFAND5, CACNA1S, PLCB4, FAN1, PVALB, SYK, MRPS7, KIF21B, FOXB1, MTA3, HABP4, CELF4, ISL1, KMO, CNKSR2, ARHGEF10L, MACIR, ZNF367, YTHDC2, C1QTNF6, FBXL17, CAMK4, FBP2, NDUFA9, TJP1, TBC1D22B, LCORL, PLCXD3, ELF3, FANCC, BRPF3, DHX29, ZNF280D, EMB, HNRNPH3, KCTD17, DTWD2, FERRY3, COG5, FANCL, SORCS3, TRPC1, FLT1, WWP2, SLC26A3, SLC25A19, REC8, TPPP2, PCOLCE2, NTRK2, PJA2, DUS2, EDIL3, CR1, GPX8, KLHDC7A, SLC27A6, JAK2, PBLD, TFDP2, FBP1, MYO1B, PIM1, CTSV, NCAPG, GADD45G, CD274, TCF4, ITGB2, POFUT2, ADARB1, MOCS2, SLC24A2, ATG10, DAB2, TUFT1, LEUTX, DAAM2, ERRFI1, SECISBP2, PCDH7, TENM3, HSPB3, CASKIN2, CGN, TNFRSF9, LAMA2, PAM, SRPK1, NFATC3, FKBP5, FBXO5, ACER2, MAP3K1, GK5, PLPP1, HS3ST5, RAB3C, ZSWIM6, ECPAS, STARD4, UGCG, STAT4, RPS23, CDC20B, SMIM15, APBA2, SEMA3A, FGF6, COL15A1, ALDH1A1, RIMOC1, TBC1D32, FBXO4, SNX18, ESM1, GNG10, ESRP2, RECK, SLC12A4, CNTNAP4, IGSF21, MCEE, GCNT3

Column: mmc8.xlsx-S8-Unnamed_11
Genes (331): DPYD, PIK3C3, ADCK5, TBC1D32, UHRF1, MAP3K1, NREP, MIPOL1, RIT2, ACOT6, FANCC, DMXL1, UTP15, STARD4, MFAP2, GCNT2, ADCY1, POU6F2, C7, ACER2, GALNT1, GAS1, NSA2, COMMD10, TMC1, SYCP2L, ARHGEF28, HNRNPUL1, LRRC2, TPPP2, ATF3, DGKQ, SLC26A5, NQO1, TENM3, USH2A, ANKRD50, PSMC2, LRFN3, CFC1, KIAA1328, TRAF5, SORCS3, LLGL2, GADD45G, IGFBP1, NOP53, HSD17B3, ERCC5, BCKDHA, ARFGAP1, EIF4A2, DENND4C, RLN3, ADAMTS6, PTCH1, TDRD7, SKP1, CHRNA6, PTPRK, MLLT3, DIRAS2, OSGIN1, PPP4R3B, SLC27A6, FUT8, SLC25A21, HDDC2, FUS, ROR2, CCDC9, CLDND1, HEXB, KIF21B, ZC3H4, CROCC, GPR15, DCAF12L2, SHTN1, MCC, PLD3, INO80C, FAM174A, FTO, TULP4, TPD52, TRIP12, CCDC97, MAT2A, BATF3, CHRNA4, FSTL5, VKORC1, TICAM1, EDIL3, DMD, AHSG, MOBP, CADM2, SPATA2, NECAP2, ELOVL2, PPP2CA, ESRP2, UBAP1, RPL37, NTRK2, RFC4, DMAC2, BICRA, GFM2, COL20A1, DPP9, MIDEAS, BCOR, HSD17B4, GCM2, PCDH9, PACC1, TMEM94, FEM1A, SLC35D2, SMARCA4, CCL26, FAM117A, SLC9A8, WWP2, FER, TAS2R40, SNAI1, ERCC8, ZNF280D, MRPS30, PJA2, FBP2, MCHR1, KAT7, WNT5B, SENP5, GSAP, JAK2, HSPA12A, SZRD1, KDM4B, SPIN1, LACC1, HRG, SHC3, UNC80, SUSD1, OPLAH, SORL1, DNER, SERAC1, ANKRA2, PCDH7, HIVEP1, ATP13A2, VRK2, LOXHD1, TSEN54, KEL, RIOX1, RIPK3, ARK2C, GJA1, FBXL14, SEMA3A, MAN2A1, RNF114, S1PR3, WDR27, LGSN, MAK, ERCC6L2, GZMK, UBE2L3, SHB, MRPS17, YTHDC2, VPS28, ITGA1, MBD2, RPS6, CD274, SDF2L1, CTSV, KIF6, TBC1D22B, PRX, SPOP, GLIS3, SECISBP2, MAP2, ZNF367, ESM1, MVP, CDH18, UNC13B, PTBP2, KCNN2, PIM1, TGFB1, KNG1, GZMA, R3HCC1, PRKAA1, AOPEP, PAX7, CKS2, ARHGEF2, TCF12, ZNF638, PMPCB, SEMA4D, SLC26A1, TNFRSF10B, ARL15, RNF170, UBE2V1, CAMK4, ISL1, C1QTNF4, THAP1, SH3GL2, SATB1, VLDLR, ANKRD55, CHRNB3, SEC61G, SHKBP1, YDJC, IDUA, BRPF3, PTPN12, TPP2, EXOSC5, ANK2, ADTRP, NOB1, DAPK1, NFIL3, YIF1B, NDUFAF2, CNKSR2, NIPSNAP2, NAPEPLD, NFAT5, TPD52L1, UBAP2, KAZN, CNTN5, AUH, PSMD7, PLIN3, KAT8, CPSF1, PTBP3, TCF7, GTF2H5, CHMP7, ARMC10, RD3, TRIO, TEX30, EIF1B, TFEC, SETBP1, ADIPOR2, PDCD1LG2, SELENOW, FAM169A, BIVM, KCNH1, ZNF646, PRXL2C, POGLUT2, PNPT1, C5AR1, DNAJC2, FBXL13, GNG11, DTWD2, DAAM2, ZFHX3, DNAL1, CNTNAP2, TPK1, NXNL2, ENTPD4, SYK, CNTNAP4, CASKIN2, TFPI2, CNTLN, NUMB, ENO4, FBP1, SYNJ2, TPGS2, LOXL2, DGKB, PEBP4, CDC14B, FETUB, B9D2, EFEMP1, PCLO, SLC35B1, METTL21C, ATP8B4, SMIM15, CCL1, ZNF541, RCOR3, C6, ITGA2, TNFAIP8, ELF3, CCDC171, RHOBTB2, CACNA1S, BCKDK, ZFAND5, LNPEP, HABP4, IGFBP3, UBE2B, SEMA6A, TMEM132E, DHX34

Column: mmc8.xlsx-S8-Unnamed_15; mmc8.xlsx-S8-Unnamed_16
Genes (14): FBP2, PTCH1, FER, TPPP2, CTSV, AOPEP, FBP1, PJA2, SYK, ISL1, DAPK1, RIT2, FANCC, NTRK2

Column: mmc8.xlsx-S10-Unnamed_7
Genes (15): AGTPBP1, NAA35, CLNS1A, INTS4, GRM5, AAMDC, KCNN2, TYR, NARS2, GOLM1, RAB38, CTSC, TENM4, RSF1, GAB2
